Paper: PMC9313840
Source: Rummagene, which extracts columns of genes from supplementary tables. Genes are given as human symbols even where the study used another organism, and not in the table's order.

Column: CPT-111-1268-s001.docx-3-Gene
Caption: the 30 donors are summarized in Table 1 (detailed information is listed in Tables **S1**)  Supplementary Material  Click here for additional data file
Genes (7): CYP3A5, CYP2B6, CYP2C9, CYP3A4, CYP2C19, CYP2D6, CYP1A2

Column: CPT-111-1268-s001.docx-5-Gene_name
Caption: the 30 donors are summarized in Table 1 (detailed information is listed in Tables **S1**)  Supplementary Material  Click here for additional data file
Genes (78): CYP4F12, ALDH1A3, CHDH, AKR1E2, CYP24A1, CYP46A1, CYP4X1, CYP2C18, AKR1B1, ALDH1A1, CYP2A6, CYP2U1, CYP17A1, BAAT, CYP26A1, CYP2J2, CYP19A1, ALDH8A1, AKR1C2, XDH, ALOX12, AKR1D1, CYP4B1, ALDH3A2, BLVRA, ALOX15, CYP26B1, ALDH2, CYP4F2, CYP39A1, ALDH1L1, CYP2A13, ALDH3A1, ALDH9A1, CES3, AKR1C4, CYP4F3, AKR1C3, ALDH1B1, AKR1B10, CYP2C8, CYP4F22, AKR7A2, CYP2S1, CYP1A1, CES1, ALDH1L2, AKR1C1, ALOX5, COMT, ALDH16A1, CYP11A1, ALDH5A1, AKR7A3, CES2, ALDH7A1, CYP27A1, ALDH4A1, CYP4V2, AADAC, ALDH3B1, ALDH1A2, CYP20A1, AKR1A1, CYP1B1, CYP2E1, AOX1, CYP2W1, CYP2R1, CYP4A22, ALDH6A1, BCHE, CYP26C1, AOC3, AOC2, CYP11B1, CYP2F1, CYP27B1

Column: CPT-111-1268-s001.docx-5-Gene_name_1
Caption: the 30 donors are summarized in Table 1 (detailed information is listed in Tables **S1**)  Supplementary Material  Click here for additional data file
Genes (85): LOXL4, SULT1B1, SULT1C4, ABCB10, ABCB11, GLYATL3, GLYATL1, ABCA13, CYP7A1, GSTM2, GSTT1, CYP8B1, MAOB, FMO3, GSTM5, UGT3A2, CYP51A1, DHFR2, EPHX3, UGT3A1, UGT2B4, GGT7, MGST3, ABCA6, UGT2B17, GSTA5, NDOR1, MGST2, CYP7B1, ABCA7, GSTT2, POR, ABCA2, GSTA1, ABCA10, UGT2B10, UGT1A8, ABCA5, FMO4, SULT1A4, ABCA3, ABCA9, ABCA8, GSTM3, GLYATL2, GPX7, UGT2B7, LOXL3, LTA4H, MGST1, GPX1, GSTM1, GSTM4, FMO5, GPX3, GLYAT, SULT2A1, LOXL2, TPMT, SULT2B1, GSTA4, SULT1A1, GPX2, GGT1, ESD, GPX8, ABCA1, EPHX4, DHFR, NAT2, GSTP1, FMO2, GPX4, EPHX2, EPHX1, SULT1C2, UGT2B15, GGT5, CYP4Z1, GSTT2B, IL4I1, SULT1A2, UGT2B11, GGTLC2, MAOA

Column: CPT-111-1268-s001.docx-6-Gene_name
Caption: the 30 donors are summarized in Table 1 (detailed information is listed in Tables **S1**)  Supplementary Material  Click here for additional data file
Genes (85): SLC12A9, SLC11A1, ABCC6, SLC17A3, ABCF2, SLC10A4, ABCG2, SLC19A1, SLC12A7, ABCD1, SLC1A7, SLC13A5, SLC16A4, SLC1A4, SLC10A7, SLC12A8, SLC12A3, SLC22A5, ABCD3, ABCD2, SLC20A1, SLC22A23, SLC22A1, SLC16A6, SLC22A3, SLC15A2, ABCB8, ABCG8, SLC17A1, SLC15A3, ABCF3, SLC16A1, SLC18B1, SLC17A7, SLC22A17, SLC16A9, SLC22A25, SLC10A6, ABCC5, SLC16A14, SLC16A10, ABCD4, SLC12A6, ABCG1, SLC11A2, SLC14A1, SLC17A5, ABCF1, ABCB4, SLC16A13, SLC20A2, ABCC9, SLC18A2, ABCE1, SLC17A9, ABCB6, SLC16A5, SLC22A31, SLC13A3, ABCC3, SLC16A11, SLC67A1, SLC1A2, SLC18A3, SLC1A5, SLC16A2, SLC15A1, SLC12A4, SLC10A3, SLC15A4, ABCC1, SLC22A4, ABCB5, SLC22A15, SLC12A2, SLC10A5, ABCC2, ABCG4, ABCC4, SLC1A1, SLC19A2, SLC16A3, ABCC10, SLC1A3, SLC22A16

Column: CPT-111-1268-s001.docx-6-Gene_name_1
Caption: the 30 donors are summarized in Table 1 (detailed information is listed in Tables **S1**)  Supplementary Material  Click here for additional data file
Genes (85): SLC26A7, SLC25A36, SLC25A44, SLC25A4, SLC28A3, SLC2A12, SLC25A28, SLC24A1, SLC2A6, SLC29A4, SLC24A3, SLC26A6, SLC29A1, SLC2A11, SLC25A20, SLC30A4, SLC29A2, SLC2A1, SLC25A23, SLC25A25, SLC25A35, SLC27A5, SLC26A5, SLC24A4, SLC26A1, SLC25A45, SLC25A17, SLC25A22, SLC25A52, SLC30A3, SLC27A4, SLC26A4, SLC25A21, SLC22A7, SLC29A3, SLC25A30, SLC2A10, SLC2A9, SLC25A15, SLC25A18, SLC25A37, SLC27A1, SLC26A8, SLC23A3, SLC26A11, SLC2A4, SLC25A16, SLC25A39, SLC25A29, SLC25A46, SLC25A47, SLC8B1, SLC25A3, SLC25A2, SLC2A7, SLC25A6, SLC25A38, SLC30A10, SLC25A42, SLC25A10, SLC25A33, SLC23A2, SLC30A5, SLC27A2, SLC25A14, SLC26A2, SLC25A12, SLC25A40, SLC25A13, SLC2A5, SLC25A43, SLC25A24, SLC25A51, SLC27A3, SLC25A5, SLC25A19, SLC28A1, SLC25A1, SLC2A3, SLC25A11, SLC30A1, SLC23A1, SLC25A32, SLC2A13, SLC25A26

Column: CPT-111-1268-s001.docx-7-Gene_name
Caption: the 30 donors are summarized in Table 1 (detailed information is listed in Tables **S1**)  Supplementary Material  Click here for additional data file
Genes (86): SLC34A2, SLC41A2, SLC38A4, SLC35H1, SLC35G3, SLC47A1, SLC39A11, SLC46A1, SLC35E2B, SLC35G5, SLC39A13, SLC31A1, SLC35B2, SLC39A1, SLC44A4, SLC36A4, SLC44A2, SLC36A1, SLC35D2, SLC35E3, SLC38A11, SLC43A3, SLC35F3, SLC34A1, SLC35C1, SLC38A3, SLC38A5, SLC39A10, SLC38A2, SLC35G2, SLC38A7, SLC35D3, SLC44A3, SLC41A3, SLC44A5, SLC46A2, SLC35A2, SLC37A2, SLC40A1, SLC4A1, SLC35D1, SLC43A2, SLC39A7, SLC38A1, SLC45A1, SLC30A9, SLC30A7, SLC43A1, SLC35B3, SLC33A1, SLC35A1, SLC46A3, SLC39A3, SLC48A1, SLC41A1, SLC35G1, SLC39A6, SLC38A9, SLC37A3, SLC36A3, SLC39A4, SLC38A6, SLC4A2, SLC39A14, SLC44A1, SLC45A3, SLC3A2, SLC39A9, SLC30A6, SLC35F5, SLC35B4, SLC35A4, SLC35A5, SLC31A2, SLC39A2, SLC35F2, SLC39A8, SLC3A1, SLC45A4, SLC38A10, SLC35F1, SLC4A11, SLC35B1, SLC39A5, SLC35E1, SLC35E4

Column: CPT-111-1268-s001.docx-7-Gene_name_1
Caption: the 30 donors are summarized in Table 1 (detailed information is listed in Tables **S1**)  Supplementary Material  Click here for additional data file
Genes (66): SLC4A9, SLC5A3, SLCO1C1, SLC9A5, SLC9B1, SLC4A4, SLCO4A1, SLC6A13, SLC52A2, SLC7A6OS, SLC5A12, SLC9A9, SLC5A4, SLC7A9, SLC4A7, SLC6A15, SLC51A, SLC52A3, SLC4A8, SLC8A1, SLC6A4, SLC7A6, SLC5A9, SLC6A16, SLC51B, SLC8A3, SLCO1B1, FCGRT, SLC6A11, SLCO5A1, SLC6A8, SLC6A19, SLC7A11, SLC6A1, SLC7A7, SLC7A8, SLC5A1, SLC52A1, SLC7A10, SLC9C1, B2M, SLC9A6, SLC7A1, SLC6A17, SLCO2A1, SLC50A1, SLC6A9, SLCO3A1, SLC7A2, SLCO1A2, SLCO1B3, SLC7A5, SLC4A3, SLC9A7, SLC5A6, SLC4A5, SLC6A20, SLCO4C1, SLC9A8, SLC6A6, SLC5A10, SLC5A11, SLC9A3, SLCO2B1, SLC9B2, SLC9A1

Column: CPT-111-1268-s001.docx-8-Gene_name
Caption: the 30 donors are summarized in Table 1 (detailed information is listed in Tables **S1**)  Supplementary Material  Click here for additional data file
Genes (17): PTGS1, P2RY12, ATP1A1, F10, ADRB1, ACE, GLP1R, KCNH2, NR3C2, INSR, CACNA1C, SERPINC1, DPP4, NPC1L1, HMGCR, AGTR1, NISCH

Column: CPT-111-1268.nxml--Gene_protein
Caption: in patients with CVD (1.45 ± 0.86 RPM) than in healthy donors (0.87 ± 0.**2**)  Genotype, expression in liquid biopsy and activity phenotype of CYP enzymes and P‐gpMR ([metabolite] 2 hours/[drug] 2 hours)CYP1A2CYP2B6CYP2C9CYP2C19CYP2D6CYP3A4CYP3A5CYP3A7ABCB1/P‐gp
Genes (8): CYP3A4, CYP3A5, CYP2B6, CYP2C9, CYP1A2, CYP2D6, CYP3A7, CYP2C19
